Paper: PMC7673765
Source: Rummagene, which extracts columns of genes from supplementary tables. Genes are given as human symbols even where the study used another organism, and not in the table's order.

Column: abc3099_Tables_S1_to_S6.xlsx-Table_S4A_B_Selectivity-Unnamed_1; abc3099_Tables_S1_to_S6.xlsx-Table_S4A_B_Selectivity-Unnamed_5
Caption: Tables S1 to S6
Genes (97): MAPKAPK2, ULK2, CHEK1, NEK6, MKNK1, IRAK1, DYRK3, PIM3, STK33, SYK, TSSK1B, TLK1, EIF2AK3, HIPK2, MINK1, HIPK1, STK24, MAPK1, HIPK3, STK26, IRAK4, PDGFRA, DYRK2, MAP3K1, PKD1, PAK6, RPS6KA1, MELK, ZAP70, MAP4K5, BRSK1, MAPKAPK3, INSR, CSK, MARK4, TBK1, MARK2, PAK4, PLK1, RPS6KA5, MAPK7, TESK1, RPS6KA3, MAPK15, MAP3K5, MAPKAPK5, MAP3K9, TEK, DYRK1A, ERBB4, PAK2, DAPK1, DDR2, OSR1, GCK, RPS6KB1, MAP3K11, ULK1, CHEK2, PHKA2, PAK5, WNK1, PIM2, TTBK2, MAPK10, NUAK1, INSRR, MAPK9, STK11, SIK2, BTK, STK3, PTK6, CLK2, JAK2, MAP2K6, MAP4K3, MKNK2, RIPK2, MARK3, TGFBR1, CAMK1, MAP2K1, SGK1, PKN2, MARK1, MAPK8, TTBK1, SRPK1, PIM1, MAPK3, TTK, YES1, BRSK2, MAP2K2, SIK3, PDK1

Column: abc3099_Tables_S1_to_S6.xlsx-Table_S4A_B_Selectivity-Unnamed_9
Caption: Tables S1 to S6
Genes (359): BMPR1B, SRPK2, STK25, NUAK1, TAOK3, MAPKAPK2, PRKCH, RIPK2, COQ8A, ERBB2, NIM1K, ERN1, CDC42BPA, MAP3K9, EPHB2, PLK4, EPHB3, PRKG1, MAP3K6, STK32C, CAMK1D, PAK5, MKNK2, PIK3C3, MERTK, PIP5K1C, MAP2K3, CDC42BPB, MAP2K7, MAP3K19, TTK, ROCK2, MAPK8, CAMK2D, CHEK1, MAP2K5, OSR1, PDGFRA, FER, STK17B, DYRK1A, CSNK1G3, STK32B, AURKB, FRK, MYLK2, PIP4K2C, GRK1, PLK3, EIF2AK2, MUSK, MAP4K5, FLT4, MINK1, MAP3K1, PIK3CG, MARK4, STK10, ULK1, BRAF, DYRK1B, RPS6KB1, MARK2, TNK2, PHKG1, CAMKK1, SNRK, ROCK1, LATS1, MELK, LCK, ERBB3, CAMKK2, WEE1, MAPK10, MST1R, PRKCD, PIK3CA, MAPK9, MAP3K10, NEK7, TAOK2, MARK1, CDK14, MAP4K2, PKN1, SIK2, BLK, AAK1, FGFR3, LYN, MAPK1, MTOR, PRKCE, INSRR, SGK3, NEK10, MAPK7, PRKD1, EPHA6, PKMYT1, PLK1, EPHA8, CHUK, HIPK4, ULK3, PIK3C2G, EPHB6, MAP2K4, KIT, CDK11B, NEK2, MAP3K4, PIKFYVE, EIF2AK1, TRPM6, PAK4, PRKX, MARK3, MAP4K4, EPHA7, MAST1, CDKL1, PTK2B, CSNK1G1, TNNI3K, GRK3, IRAK3, FLT1, AKT2, TESK1, IRAK4, NLK, TNIK, MYO3A, TEK, HIPK1, TGFBR2, EGFR, CSNK1A1, PIP4K2B, CDK3, NTRK2, TLK1, RIOK3, CSF1R, RIPK1, STK32A, MAP3K2, TGFBR1, AURKA, GSK3B, ACVR1B, RIOK1, TIE1, NEK1, FGFR2, PAK2, BRSK2, CAMK1, TBK1, GAK, DDR1, FES, FLT3, TXK, CDK11A, ZAP70, PIK3CB, DSTYK, EPHB4, FGFR4, PRKD2, SGK2, PRKG2, MAP3K3, NTRK3, CDK4, CILK1, CLK3, PRKD3, PIK3CD, EPHA4, CDK16, VRK2, AURKC, MAP3K11, MYO3B, SLK, LTK, CSK, ANKK1, CAMK4, CIT, NEK9, EPHA3, CDKL2, TLK2, CSNK2A1, DCLK1, BMPR1A, RIPK4, ACVRL1, DAPK3, MAK, MAP3K15, NTRK1, NEK11, TAOK1, LIMK2, GSK3A, CLK1, TSSK3, STK39, CDK17, DCLK3, PAK6, HIPK2, WNK2, DAPK2, MAP2K2, PIK3C2B, EPHA2, MATK, AXL, DCLK2, CDK9, SRC, AKT1, PDPK1, SYK, CSNK1D, NEK6, EPHA1, CSNK1A1L, ROS1, BUB1, MYLK4, CDK5, CLK4, CDK13, HASPIN, STK35, PAK3, FGFR1, CDK7, IKBKE, SIK3, WEE2, SBK1, KDR, NEK4, RET, MAP2K6, CDK15, DDR2, CLK2, CAMK2G, ALK, DMPK, ACVR2B, BMPR2, RIOK2, SRPK1, CSNK2A2, ACVR1, ULK2, GRK2, DAPK1, FGR, DYRK2, STK38L, HIPK3, NUAK2, TEC, STK26, STK3, MAP3K5, GRK4, LIMK1, PRKCQ, PIM3, FYN, WNK4, CAMK2A, CDK8, PDGFRB, PLK2, TYRO3, STK24, IKBKB, INSR, PIM2, CSNK1E, BTK, MAPK15, MAPK3, NEK5, MKNK1, STK16, CSNK1G2, PHKG2, MET, ITK, ACVR2A, MST1, BMX, TSSK1B, MAP2K1, PAK1, PRKCI, MAP4K1, CAMK1G, SGK1, CHEK2, EPHB1, STK11, STK33, MAP3K13, BRSK1, PI4KB, WNK1, PIP5K1A, LATS2, CDK18, TNK1, NEK3, RAF1, CDKL3, HUNK, STK17A, SRMS, MAP3K20, STK36, IGF1R, PTK6, ABL2, BMP2K, HCK, PKN2, CDK2, IRAK1, CAMK2B, COQ8B, PTK2, MAPKAPK5, CDC42BPG, LRRK2, SRPK3, MYLK, CASK, AKT3, CDKL5, EPHA5, GRK7, PIM1, MAP4K3, WNK3, ERBB4

Column: abc3099_Tables_S1_to_S6.xlsx-Table_S4A_B_Selectivity-Unnamed_10
Caption: Tables S1 to S6
Genes (389): MAP4K1, FGR, PIK3C3, NEK5, TRPM6, CDKL1, FLT3, COQ8A, CDC42BPA, CDK19, STK3, TEK, MAPK12, DAPK3, MYLK3, EPHA7, CAMKK1, MYLK, PRKD3, BMPR1B, TAOK2, SBK1, CAMK1, HCK, PDGFRA, BTK, STK26, CDK17, STK4, ERBB2, MAPKAPK5, RPS6KA1, BMPR2, GSK3B, PNCK, DSTYK, MAP3K13, EPHA1, NEK11, MAP3K2, DYRK2, PRP4K, BMPR1A, INSRR, CDKL5, FLT4, PIK3CA, WEE2, MYLK4, PIK3CD, MAP3K1, STK39, MAP3K12, TGFBR1, MINK1, JAK2, HASPIN, SGK2, EIF2AK1, CAMK2D, ANKK1, PAK1, STK16, STK33, RIPK2, WNK4, PIKFYVE, IGF1R, PRKX, AAK1, EPHA6, TESK1, MAP3K14, PRKD1, PIM3, ITK, CIT, NLK, TNNI3K, DDR2, PLK1, PIK3CB, ACVR2A, BRSK1, AKT1, STK17A, HIPK1, MAP4K5, TYRO3, LATS1, PAK3, SRC, CDK18, PIP5K1C, MST1R, TLK2, FRK, LIMK2, CDK7, MUSK, PAK6, PLK3, MAP2K7, NEK3, MAP3K4, ACVR1B, CDK4, CDK15, ACVR1, PHKG2, SIK1, ROS1, MAPK4, SGK3, TNIK, DAPK2, CDK3, CDK14, AURKC, TXK, RPS6KA3, MAPK10, TYK2, MAP3K10, PAK5, PIK3C2B, CDC42BPG, CAMK2G, AKT2, STK38L, TAOK3, RPS6KA6, PIK3CG, SRPK1, STK36, CAMK2B, CSNK1G1, MAP2K3, NEK10, YES1, PI4KB, ACVRL1, MAP3K5, LYN, MAP2K6, NTRK1, WEE1, LCK, EPHB4, STK32A, ULK2, PLK2, EIF2AK4, MTOR, RPS6KA2, ERBB3, CAMK4, ULK1, OXSR1, MAPK8, MAP3K7, MKNK1, HIPK4, ROCK2, MYO3B, MAP2K1, TAOK1, AURKB, RPS6KB1, GRK2, ABL1, CDC42BPB, BLK, MAP3K9, DAPK1, CLK3, EPHA3, PRKCI, CDK2, IRAK1, ROCK1, RIPK1, STK10, MAPKAPK2, PKN2, INSR, RIOK2, LATS2, PKMYT1, PAK4, PKN1, STK32C, MAPK3, PRKG2, SRMS, FLT1, RPS6KA4, MAP2K2, TIE1, PIP4K2C, ERBB4, AXL, AKT3, CHEK2, IKBKB, MAPK13, MARK3, SLK, NEK6, BUB1, STK38, AURKA, CSNK1G3, PTK6, MAPK1, CSNK1D, KDR, MAP4K4, FGFR3, MAPK6, CASK, EPHA5, RIOK1, CSNK2A2, CAMKK2, DCLK2, MAPK15, MAP3K6, CAMK1D, GRK4, PAK2, MAP3K3, CSNK1A1, WNK3, CAMK2A, DCLK3, MAP3K20, KIT, CLK2, JAK3, NEK4, IRAK3, MYLK2, EPHB2, DYRK1A, NTRK2, MELK, CDK11A, ULK3, NUAK2, MARK4, PLK4, CDK13, MAP2K4, NEK1, FGFR4, CHUK, FGFR1, CDKL3, TSSK3, DDR1, WNK1, TNK2, TSSK1B, MAPK14, SYK, EPHA8, NEK7, HUNK, ERN1, IKBKE, NEK2, MAP3K15, PTK2B, TBK1, EGFR, CDK16, MAP4K2, FGFR2, NUAK1, MAP2K5, EIF2AK2, EPHB1, CDKL2, MATK, STK35, ACVR2B, DCLK1, TLK1, PRKACA, MERTK, GRK1, EPHA2, TGFBR2, LRRK2, MAP4K3, SIK2, MARK2, IRAK4, MAPK11, RIOK3, MAPK9, BRSK2, PIP5K1A, SRPK2, HIPK2, CAMK1G, CDK8, PRKAA1, MAP3K11, PHKG1, FES, PIM1, SNRK, LIMK1, PTK2, PRKCQ, CILK1, SGK1, STK11, WNK2, PDPK1, CSNK1G2, NTRK3, PRKG1, MET, TEC, CDK5, MYO3A, NEK9, PRKCH, CSF1R, MAK, JAK1, COQ8B, GRK7, FYN, DMPK, RPS6KA5, GAK, CHEK1, CLK4, STK17B, CSNK1E, RIPK4, VRK2, CDK11B, PDGFRB, CSNK1A1L, PRKACB, RET, CLK1, PIK3C2G, LTK, STK25, STK32B, ABL2, BMP2K, PRKD2, RAF1, TTK, MAP3K19, PIP4K2B, ZAP70, BMX, HIPK3, STK24, EPHB6, MAST1, MAPK7, EPHB3, GRK3, CSK, EPHA4, MARK1, CDK9, PIM2, PRKCD, PRKAA2, MKNK2, SRPK3, CSNK2A1, BRAF, GSK3A, FER, DYRK1B, ALK, TNK1, PRKCE
